Paper: PMC6180101
Source: Rummagene, which extracts columns of genes from supplementary tables. Genes are given as human symbols even where the study used another organism, and not in the table's order.

Column: 41419_2018_1086_MOESM10_ESM.xlsx-Sheet1-Unnamed_1
Caption: of multiple genes related to cell cycle and DNA replication in glioma patients (Table **S1**)  Relationships between MYBL2 mRNA levels and genes related to the cell cycle and DNA replication in human glioma patients
Genes (28): CDC25B, CCNA2, CCND3, CCND2, MCM2, CDC25A, CDK6, CDK2, CDC25C, MCM3, CCNB2, MCM5, CCNB1, CDT1, ORC6, PCNA, CDC45, CCND1, CCNE2, MCM6, CCNA1, MCM4, CDC6, ORC1, CDK4, MCM7, CCNE1, CDC20
